Paper: PMC10785356 (part 1 of 4)
Source: Rummagene, which extracts columns of genes from supplementary tables. Genes are given as human symbols even where the study used another organism, and not in the table's order.

Column: 12859_2024_5632_MOESM18_ESM.xlsx-COMBINER-Unnamed_2
Caption: in thyroid cancer dataset as shown in the bar chart. Additional files 16, 17, **18**  Additional file 18. Literature validation of top-6 frequently selected pathway markers predicted by seven pathway activity inference methods for liver cancer dataset
Genes (316): ERBB2, CSF1R, ECSIT, RPS6KA1, COL6A2, PPARG, FGFR2, GNA12, PAK1, STAT5A, TCF7L2, MAP3K8, SHC1, SERPINF1, STK3, MAP4K1, LRRK2, TRAF2, SMURF1, CAV2, CISH, WNT11, MKS1, JAK2, BLK, FLT1, VAV1, PIK3CD, PRKCD, RPS6KA3, BCAR1, LAMA4, MDM4, NOTUM, IDO1, SPARC, MAPK13, MAP3K5, CYCS, PLAU, CDKN2A, RPS6KB1, PIK3CA, PAK2, MYC, COL4A1, SMAD4, FLNB, TEK, HDAC7, PAK4, TSC1, MAP2K1, COL5A2, ARHGAP5, PIM1, MAP3K4, PPIB, PPP3CA, PRKAB1, ZNF219, JUP, DDIT3, CDC25B, VAV2, VEGFA, CDKN1A, BIRC5, MYLK, ITGA6, DMD, DUSP1, PRKCQ, TJP1, NGFR, GRB2, EGR1, ULK2, PTK2, IGF1, FLT4, PTGS2, AKT1S1, FGF9, RHOA, PLCG1, CTBP1, HMGB2, DUSP4, PTPN13, FOXA2, VTN, CRKL, BRAF, CAPN2, MAP4K4, CUL1, ARHGEF28, MTOR, MAPK1, AXIN1, SP1, ZAP70, HIF1A, FYN, JUN, JAG1, GSK3B, NEK3, CD14, KITLG, MAPT, FHL2, SNCA, FOXM1, CXCL10, MAP3K7, MAPK14, MLST8, RASSF5, CLDN1, MAP2K4, CDH2, FOS, CCL4, CDK4, FOSL1, NLRP3, MKNK2, VAV3, AREG, COL4A2, MCL1, LAMC1, HGF, PRKCB, SOCS2, CXCL8, RPTOR, TAB1, ULK1, ARRB1, RBBP4, MAPKAPK3, FGFR4, RGMA, MAPK7, ITGB4, KLF4, MAP4K3, TSC2, CACNB3, HDAC6, FGFR1, LATS2, TLN1, SERPINB2, CDH7, PPP1CA, CCND1, EGFR, BARD1, CACNA1A, ITGAV, GLI3, DKK1, KDM6A, ITGB2, MCU, PRKCA, PDGFB, PDPK1, RPS6KA2, ELAVL1, SETD2, GNG12, VGLL4, RAF1, PRKAB2, MMP2, PODXL, DAXX, RPS6KA4, CTNNA1, GABPA, CCL2, ROCK1, MET, CDK7, CCNE1, EZH2, CASP1, GAB2, CSNK1E, NFATC1, MST1, CHD8, IRS1, PTK6, ADAMTS1, HCFC1, MAP2K5, CSNK1A1, PLA2G4A, LAMB2, IL6, TRIM33, ITGA2, PGF, THBS1, ITGA3, SGSM3, MAP3K3, COL2A1, PGM1, TCF3, CDON, IRS2, RB1CC1, JAK1, RAPGEF1, PPP3CC, CIT, BAP1, ANGPT1, SOCS1, PDGFRA, RNF2, NTF3, ARHGEF9, IL1B, SUZ12, BCL2, ASXL1, RIT1, AGER, TBL1X, GLB1, MAPKAPK5, ATF3, TAOK1, CDH1, PIAS3, ROR2, RASGRP2, TNC, ABCC4, CHUK, TGFB1, FLT3LG, CD274, TNFRSF1A, ITGA11, CXCL12, ATF2, FZD3, STAT1, FLNA, RASSF1, MAP4K2, RELA, GATA6, CDH6, PPM1A, RAC1, DUSP2, CSNK2A1, VASP, MAP3K11, NF2, RPS6KB2, HRAS, ATG13, RHEB, MEF2D, PPP1R12A, FZD9, NR4A1, MAP2K2, MAPKAPK2, ITGA1, ITPR3, TCF4, SPRY2, NFKB1, OGT, CTNNB1, RHOB, TNFRSF11B, NLK, YY1, NRAS, PTPN6, SPP1, KIT, SDCBP, KAT5, PDK1, SERPINE1, KMT2C, MAP2K3, LDB2, UHRF1, LHX1, DOCK1, ARHGAP15, PRKD2, ELK1, WNT4, CASP3, RRAS, FOXO1, TNXB, ANXA2, ARHGAP10, MAPK9

Column: 12859_2024_5632_MOESM18_ESM.xlsx-PAC-Unnamed_2
Genes (226): PPP2CA, GTF2H1, CCNA2, SMURF1, BRCA1, COP1, HIPK2, UBE2E2, ANAPC2, TAF10, CDC26, XRCC1, UBE2E3, KAT5, TBPL1, GTF2A1, GTF2E1, PPIL2, RB1CC1, KLHL9, GTF2F2, UBOX5, RRAGC, E4F1, MLST8, UBE2W, UBA7, PIAS3, RAD50, HUWE1, NEIL3, LARS2, RPA1, GARS1, UBE4B, TBP, DDB2, RAD52, TAF1, RARS2, PARP1, TAF6, UBE2I, UBE2J2, UBE2J1, UBA1, TRIP12, UBR5, HERC2, CDC27, DAXX, UBA3, YWHAZ, SKP1, RRAGD, UBA6, BRCA2, NEDD8, RPL5, GTF2H3, PRR5, AARS1, UBE4A, UBA2, PPM1D, NRAS, NEDD4L, CSE1L, NEDD4, POLL, CHEK2, CDC34, SOCS3, MAPKAP1, MAPK9, TAF2, APEX1, TAF5, CUL7, ABL1, MID1, EIF4A1, UBE2C, PRPF19, KAT8, GTF2I, MARS2, FARSB, UBE2M, FANCL, RPTOR, UBE2D4, ATM, CSNK1D, ANAPC13, UBE2A, RHOA, ANAPC5, NARS1, BRAF, PTPA, TAF9, TRIM32, CHEK1, TSC2, CUL4B, ANAPC4, RPS6KA1, YWHAG, MAPK1, TAF9B, DET1, UBE2H, MDM4, PRKCA, RARS1, UBE2Q1, YY1, QARS1, MTFMT, UBE2K, TARS3, MRE11, UBE2N, EP300, HRAS, YWHAH, PIAS2, PARP4, BIRC6, SAE1, DDB1, CDC23, UBE2L6, TAF12, HERC4, BTRC, DYRK2, TRIM37, YWHAQ, ANAPC7, HARS2, MTOR, HERC1, IARS2, PDPK1, GTF2A2, RASSF1, AKT1S1, VHL, UBE2D2, CDC20, GTF2H4, WWP2, PARS2, RNF7, EPRS1, UBE2Q2, UBE2E1, PIAS1, ELOC, PSTK, RPS6KB1, FBXO2, SREBF1, CBLB, UBE3C, NARS2, TSC1, FEN1, UBE3B, PRKCD, ULK1, RHEB, RAC1, CCNG1, RAD54B, SGK1, PPARGC1A, TTC5, MAP2K2, STON1, GSK3B, MAPK14, EEF2K, KARS1, TAF4, POLE2, WARS1, TAF11, ERCC8, ULK2, RICTOR, PIAS4, FBXO4, WARS2, NBN, EIF4B, UBE2NL, PARP2, RAF1, CCNE1, DARS2, CARS2, ANAPC10, CSNK1A1, VARS1, MARS1, CUL1, RAD51, IRS1, TAF13, ANAPC1, FBXO11, KMT5A, UBE2B, SOCS1, MAP2K1, ATG13, EEF2, CREBBP, GTF2IRD1, KLHL13, FBXW11, CSNK1G3, FBXW8

Column: 12859_2024_5632_MOESM18_ESM.xlsx-PLAGE-Unnamed_2
Genes (344): ITPK1, FOS, FZD8, STAT5B, ITPR3, SEMA3B, RXRA, RDX, PPP3CA, SEMA3F, PIAS4, ATP6V1E1, SYNJ1, ATP6V1D, CXCR4, TFG, GNA13, NTN4, TJP1, ARHGEF12, EFNB1, CCNE1, SEMA4D, RUNX1T1, PTGS2, DGKE, CASP9, ADAM10, TRAF5, KIT, STAT1, COL4A2, ARHGEF4, LAMA4, CDK5, PTPN11, FYN, SMAD3, ARPC5L, ATP6V1A, CHP1, PIK3C2B, PTCH1, CDKN1B, MYC, INPP5K, NFATC4, RAC1, PIP4K2C, ITPR2, ARNT2, WAS, CD14, VEGFB, ACTG1, FLT3LG, FZD9, RALGDS, WNT10A, RASSF1, CTBP2, FGFR3, PPARG, VAV1, PIK3C3, RUNX1, IQGAP2, WNT10B, EGLN1, ELOC, ITGAX, AXIN2, ARAF, SUFU, DGKA, RGS3, DVL2, ARPC5, CDKN2A, ITGB1, PLCD1, ITPKA, FADD, PPP3CC, CSK, TIAM2, SEMA4C, PIP4K2B, PLCB1, FZD3, CTBP1, BDKRB2, SEMA3G, ITGA1, PFN1, CDK4, CREBBP, TMSB4X, MAP2K1, ITGA7, BAX, FZD2, SMAD2, SLIT1, MAPK1, E2F3, GSTP1, IGF1, CXCL8, EGFR, VCL, ITGA6, ITGA9, PIK3CD, RND1, ATP6V0A2, EFNB3, VAV2, PIAS1, PAK4, ARNT, PAK1, AR, LAMC3, IQGAP3, ITPKB, TGFB3, OCRL, ATP6AP1, IGF1R, GNAI3, PPP1CB, CDC42, NCK1, BCL2, GLI1, SEMA6C, GSN, VHL, GNG12, RALBP1, PRKCB, PLCE1, DGKZ, HDAC2, PAK2, TRAF3, DGKD, RALB, DPYSL2, LAMB2, GNAI1, VAV3, PIKFYVE, GNA12, LAMC2, CRKL, PTK2, HGF, FGD3, CBLB, DAPK2, PIP5K1C, CXCL1, FZD1, ABL1, PDGFB, ROCK1, SYNJ2, ENAH, MECOM, EPHA3, LIMK1, WNT6, GLI2, ARHGAP35, ATP6V1B2, SEMA3C, ERBB2, PTCH2, WNT4, MSH3, NFATC1, CHUK, EFNB2, MYH14, ROCK2, PLCB2, FOXO1, ATP6V1E2, ITGAV, CYFIP2, SEMA4F, MTOR, ATP6V1H, VEGFA, ROBO3, TCF7L2, ATP6V1F, EPHB6, APAF1, MAPK14, EFNA4, F11R, NKX3-1, JUP, MMP2, RAD51, SLIT2, BIRC5, SMAD4, TPM3, RRAS, STAT5A, RAC2, RAF1, BMP4, NOS2, WNT11, MITF, EPAS1, ATP6V0E1, PIAS3, ITGB7, BRAF, MAP2K4, AXIN1, MAPK13, SEMA6B, MYH10, JUN, BRCA2, IL6, CDKN1A, KITLG, SRGAP1, SEMA6D, CSF2RA, SEMA4B, PGF, MAX, HHIP, EGLN3, ITGA11, GSK3B, APPL1, CTNNA1, MRAS, WASF1, MSH2, PLXNC1, GRB2, CTNNB1, NRAS, FGF9, ITGA2, NCKAP1, RASSF5, ITGB4, FGF3, CYFIP1, CDS2, CCND1, PTPRZ1, MET, HRAS, CALM1, SMO, PIAS2, ATP6V1C1, LAMA1, TGFBR1, MSH6, FGFR1, FZD7, STK36, ATP6V0A1, PPP1CC, CCNE2, CKS1B, GLI3, EGLN2, NTN3, PLCG1, FGFR2, ABLIM3, PPP1CA, DVL3, LAMC1, EP300, PLCG2, SEMA5A, MYLK, BCAR1, MAPK9, CHRM3, COL4A1, NFKB1, EPHB3, UNC5B, ATP6V0E2, MLH1, RHOA, CASP3, SEMA4A, RALA, RELA, PIK3CA, ETS1, CDH1, INPP5A, HSP90AB1, EPHA2, PIK3R5, ROBO1, ITGB2, SEMA6A, TPR, PRKCA, INPPL1, PI4KB, INPP5E, TRAF2, IPPK, NOD1, SEMA5B, TRAF4, PPP1R12A, DOCK1, ACTN3, RXRB, ITGA3, IMPA1, PDGFRA, SEMA3D, DIAPH3, LAMA3, CSF1R, TGFB1, FES, MAP2K2, MYL9, SRGAP2, PIK3CB

Column: 12859_2024_5632_MOESM18_ESM.xlsx-GSVA-Unnamed_2
Genes (401): CHKA, UBA3, AGFG1, IFT74, UBE4B, NUP133, PEX1, BARD1, UBE2H, BIRC6, TLE4, CLOCK, CCT3, SDHC, COL15A1, PRKDC, CDC27, TTK, HERC4, CHPT1, TEFM, KLHL13, IFT57, RUVBL2, NUDCD2, TRIM32, SMYD3, EMC4, PAIP1, HMGN4, PPP1R12A, CEP57, UGGT1, RNF43, LSM4, FGFR4, PLPPR1, SFXN5, TOP2A, TMEM165, TMEM106B, STX17, SOCS1, SEM1, PIAS2, DDB2, SSBP1, NAP1L1, HEATR1, PFDN6, UBE2E2, CBLB, AASDHPPT, CUL7, CCT5, SNRPD1, ACSS3, CYP2R1, TBX3, UBE2E3, MKKS, ORC5, ARL4A, MAVS, ZNF281, WDR26, BMI1, UBE2N, PAK4, BKGD, SGO2, ARF1, PEG10, FOXD2, TRIB1, MFF, ZCCHC10, FANCL, CDC23, CBX1, FDPS, TBCB, CUL4B, MID1, ANAPC2, PIAS4, FBXW2, SLC33A1, FBXW11, MET, TAF2, KLHL9, YY1AP1, ANAPC10, LYZ, ZNF277, TOMM20, UBE2D4, ADIPOR1, ELOC, PPP2R5A, UBAP2L, CKAP4, CHMP4A, PSMD4, ACTR6, BAMBI, MRPL50, UBE2K, UBE2A, MCM3AP, UBA7, PMS1, TARBP1, NAA50, RPS6KC1, TOR3A, LPGAT1, PPIL2, TENT2, THYN1, MLEC, TSHZ1, DENR, H2AC4, HERC1, CLIC1, SUN1, KLF13, HSPA14, CLMN, UBE2E1, HAUS1, IK, TP53BP2, TERF1, GREB1, DKK1, TOB1, UBE2W, ANAPC7, SMURF1, PIAS1, UPF3A, AFG2A, DLK1, FBXO36, PSMA3, NFIA, ZNF567, TNKS, PDCD6, UBE2B, NMT1, UNC119B, ANKRD27, RAP2A, H3-3A, NUDT5, CREB3L2, TIMM29, UBA6, STAM2, TYMS, RACGAP1, HUWE1, UBE2NL, ANGEL2, SCAMP3, CS, DPY30, NDUFA13, TIMM50, FBXO2, WFS1, ASF1A, TRIP12, SUCO, MALSU1, RANGRF, COPS5, R3HDM1, RRP1B, DDB1, UBE2D2, AVL9, UBE2I, PRCC, PPP4R3B, SLC1A4, RPS14, PDZK1, NCOA2, SAE1, HSPA2, SMC2, KDM5B, CDC42SE1, ZBTB35, CDIN1, NFU1, NHP2, GSTA4, CBX6, BUB3, DBF4, DZIP3, EHMT2, RAB4A, MAP4K4, PGRMC1, ASPSCR1, SPAST, DLG5, CXCL8, SLC16A1, FEM1B, TUT4, HERC2, DLC1, FANCF, ZMPSTE24, HIKESHI, NCOA3, LSM5, CUL1, PSMD10, AFG2B, RNF38, FBXW8, HIP1, ACTL6A, PRKCA, UBE3B, CENPF, HSF2, PLXNC1, PEX2, HSP90AB1, CAMSAP2, STAM, SP3, RPA1, FSAF1, MRAP2, ATRN, AURKA, SDC2, PIGC, CHEK1, CEP295, UBE3C, ASAP2, CMC1, PDXK, ANAPC4, TRIM37, BCAM, DKC1, GPHRB, UBE2M, PRPF19, ITGA6, CRIPTO, ABHD3, TTC13, MRPS12, VHL, UBE2J2, SYNJ2, FNBP1L, DDC, NDN, TULP4, MRPS27, SOCS3, CEP152, AKR1C3, SNRPC, ITGAE, PHYKPL, MINPP1, COXFA4, KDM3B, DDX39B, EBNA1BP2, BRCA1, PIR, ZNF189, TMA16, AZIN1, SLF2, C1QBP, MMP11, KHDC4, SMARCA4, ZFTA, LEMD3, PSMC4, UBE2C, DDX31, CDC26, SEMA5A, ANAPC13, UBOX5, NUAK1, SEPHS1, BTRC, RNF111, PAPOLA, RC3H2, UBE2J1, PRUNE1, PRR15L, TATDN1, GCSH, NUDT3, UTRN, PFDN4, IREB2, GABBR1, CETN2, UBA2, WWP2, FASN, DCP2, ERCC8, GMNN, RBM34, TMEM267, GORASP2, CDK4, PLA2G12B, MTR, EPCAM, MPZL1, DET1, UBA1, PIAS3, VPS45, SAC3D1, TBCE, CDC34, ERCC1, PPP1R2, MAP3K4, UBE2Q1, WDCP, TMEM135, DDX1, PODXL, SKP1, UBR5, RNF7, COP1, ANAPC5, CDC20, ANAPC1, ZBTB38, GPC3, ROBO1, FIBP, NUP37, CD46, PFKM, MATR3, BEX1, UBE4A, UXS1, MPHOSPH9, UBE2Q2, DHX29, ROCK2, RCOR3, TDP2, TUFT1, PIEZO2, NEDD4L, PPP1CC, MYC, NEDD4, ACACA, UBAP2, GNPAT, CDK1, CRIM1, RIOX2, PDCD5, MTFR1, CDKN3, HDAC2, TSN, ZNHIT6, SLC25A36, SMARCC1, PAAF1, MAGED2, PLAG1, MCM3, GLUL, FBXO4

Column: 12859_2024_5632_MOESM18_ESM.xlsx-DRW-Unnamed_2
Genes (326): ATP6V1H, VEGFA, TSC2, FZD4, ADAM10, SYNPO, VASP, RBL1, PRKAG1, CRLS1, ITGA9, DLG1, RAC1, EPB41L4B, CHPT1, PPP2R3B, WAS, YWHAQ, CHKA, CLDN15, ROCK2, SERPINE1, TIAM1, TUBA1C, CREB3L4, FOXO1, CREB1, MX1, PPP2R2A, ITGA11, DVL2, CDH1, LCAT, ACTR3C, PSEN1, PPP2R5B, DVL3, COL6A2, COL6A1, AMOTL1, PLPP3, COL9A3, STAT1, MAPK1, MTOR, GDF6, ITGA3, HRAS, COL2A1, PDPK1, LPCAT2, FZD2, TUBA8, RPS6KB2, THBS4, LCLAT1, WNT11, PPP2R1A, BMP6, ID2, RPS6KB1, IRF1, MPDZ, ATP6V1C1, NOTCH3, DLG2, HES7, MYH14, PRKAG2, ITGA7, BIRC5, CDS2, CRB3, BTRC, CCN2, PCYT1A, CCNE2, CLDN5, ITGA1, RAB13, PLA2G15, MAP2K2, F11R, JUN, VAV2, DLG5, WNT6, CXCL8, LPCAT1, AGPAT1, FZD1, PPP1R12B, PTPRZ1, LAMA1, ITGB4, PRKCI, FYN, CREBBP, COL9A2, EP300, TJP1, SMAD4, MICALL2, PLA2G1B, CFTR, RELA, FZD3, FRMD6, TP53BP2, GSK3B, ITGB7, ID1, PPP2R5E, GNPAT, PLA2G2D, JAG1, PARD3, RHOA, ATP6V1D, NRAS, ARPC4, MAP2K1, CD1A, ARHGEF18, BMPR1A, CSK, ITGB1, NEDD4L, MET, CD1E, NF2, TUBA1B, SMAD1, PIK3CA, PNPLA6, TRADD, CREB3L1, VEGFB, PTK2, SMAD2, RDX, CXCL2, MAP3K5, TCF7L2, ARPC5, CLDN3, YBX3, BMP4, PPP2CB, DGKD, TLR3, PRKCZ, CTNNB1, ATP6V1B2, CDKN1B, CDC42, LAMB2, BRAF, GPD2, AGPAT2, CCL5, MAP2K4, DGKE, ARPC5L, BAX, ARPC1A, CD1C, PRKAB1, AGPAT5, IGF1R, CCND1, ITGA2, MFNG, PIK3CD, TNFRSF1A, CDK4, MAML1, WNT4, LAMC2, TRAF3, FADD, CLDN10, HEY1, AMH, ATP6V0A2, PAK4, TEAD1, SHC3, HGF, LAMC3, CRKL, RHEB, CCNA2, PPP1CC, PARD6G, EZR, HSPA4, PPP1R12C, VAV1, PPP2R5D, PPP1CB, AFDN, BCAR1, GPAT3, THBS1, AXIN1, ATP6AP1, GPD1, MYC, PPP2CA, PRKAB2, PLPP4, GRB2, AMOTL2, GATA4, SMAD7, MBOAT2, TJAP1, MYL9, ATP6V1E1, CXCL1, WHAMM, ATP6V0A1, IFNAR1, PLA2G5, ACHE, ERBB2, PNPLA7, ATP6V1A, EIF2AK2, HEYL, LAMA3, AXIN2, WNT10A, PALS1, PRKCB, RASSF1, CHD4, FZD8, PLA2G6, CLDN4, LYPLA1, ATP6V0E2, PRKACB, ATP6V1F, SPP1, LLGL2, BBC3, HCLS1, PRKCA, PARVA, CHUK, CTTN, PPP2R3C, CREB3L2, CXCL3, RUNX1, TYK2, TNXB, ISG15, COMP, CASP3, PDGFB, ACTG1, MAPK13, NFKB1, MX2, COL6A3, EGFR, LPGAT1, DLG3, SCRIB, RAF1, CCNE1, HES4, PGS1, PDGFC, TICAM1, NKD1, ATP6V1E2, BMP8B, VCL, POPDC1, TSC1, TJP3, ITGA6, PAK1, DGKA, ARHGAP5, ACTR3, NEDD4, CD1D, TEAD4, CREB3L3, MAPK9, LAMA4, CLDN11, FZD7, AGPAT3, PLA2G4C, PLA2G2A, BMP5, PLPP1, COL4A2, TNR, LFNG, PPP2R5A, LAMC1, YWHAG, FZD9, DOCK1, PCNA, VTN, WNT10B, ITGAV, ROCK1, HDAC2, LPCAT3, ATP6V0E1, MYH10, ACTR2, FLT1, NOD1, ELK1, CAPN2, PEMT

Column: 12859_2024_5632_MOESM18_ESM.xlsx-sDRW-Unnamed_2
Genes (348): PFKL, PLCG1, RASGRP4, DLL3, TGFBR1, PRKACB, TPM3, MED1, TRAF4, PIK3CA, ATP6V1D, PMAIP1, CERS5, TSC2, ARAF, MYO1D, MET, ATP6V1A, MAP3K7, TUBB8, JAG2, MTOR, PLCB2, IGF2, TRAF3, FGFR4, TMBIM6, MAX, IFNAR1, COL4A1, RAC1, TUBA8, PLCE1, SMAD5, ATP6V1H, CDKN2A, CERK, HRAS, HDAC2, RXRA, ATP6V0A2, GSTA4, ADAM10, RASGRP2, ATP6V0E1, IL4R, RALBP1, PTGS2, EPAS1, GSK3B, ATP6V0E2, EGLN1, PIK3CD, CCNA2, CSF2RA, EZR, TLR4, SOX2, APPL1, DEGS1, EPO, CKS1B, MYO5C, LAMB2, MECOM, RASGRP1, WASF1, CUL1, PRKCB, ACTR3C, CASP9, PFKM, F2R, MAPK13, CDKN1A, FADD, SMPD1, RXRB, BCL2L11, RHEB, EGFR, ATP6V1B2, HEY1, MED30, RHOA, GAL3ST1, TUBB2A, PDGFB, ATP2A2, PTGER1, STAT1, SKP1, ELOC, JUN, TRAF5, TBC1D4, GBA2, TGFB3, CKS2, NCOA2, SMO, IL15, PGF, PTPRZ1, PIK3CB, PTGER2, ERBB2, LPAR6, MAP2K4, MMP2, KDSR, GSTA3, LAMC3, CXCL3, FZD2, MED17, SMAD4, ARNT, F11R, ZBTB17, TNFRSF10A, PTCH1, LAMC2, HES1, ACVR1C, ACVR1B, WNT10B, GSTO2, FZD7, NOTCH3, IRAK1, DVL3, JAK3, WIPF2, CYFIP1, WIPF1, EP300, KITLG, SPTLC2, CERS2, UGT8, NKX3-1, ARF6, ESR1, MAPK1, CALM1, IL2RB, MAPK9, FGF3, APAF1, BIRC5, GBA1, EGLN2, CCNE1, AXIN1, AXIN2, JUP, BCL2, LPAR2, CTNNB1, POU5F1, ETS1, GADD45G, MAPK14, FZD3, SMAD1, TPR, PIM1, MYO1E, RAC2, KLF4, STAT5B, HHIP, ARPC5L, RALB, CDC42, CTBP2, IL23A, WNT6, IL6, IGF1, SMPD4, CERS6, ID2, MYH10, PLCD1, DLL1, NFKB1, PTCH2, RPS6KB2, FZD4, ITGA2, SMAD3, MYO1G, ACER3, SP1, CXCL2, GLI3, JAG1, GADD45B, STAT5A, ATP6V1F, POLK, NOD1, CSK, ATP1B2, ACTG1, LIF, CHUK, TJP1, ABCF2, TUBB4A, ATP1B3, MED27, MYO1F, ATP6V1E1, ID1, NCOA3, PAK1, RELA, CXCL8, TCF3, ESRRB, BMPR1A, SUFU, IGF1R, FGFR3, HMOX1, CASP4, MGST2, LAMC1, TXNRD1, TIRAP, TNFRSF1A, FGFR1, ELK1, HSP90AB1, PRKCA, FOXO1, CCND1, PPARG, IL15RA, FGFR2, CTBP1, GSTM5, GSTA2, MAP2K1, CXCL12, ARPC1A, CYFIP2, RASSF1, IL7R, ACVR2A, ID4, CYTH2, MYH14, SGPL1, ROCK2, ITGA3, CASP7, SPHK2, ARPC4, DVL2, CCNE2, GRB2, PDGFRA, SGMS2, WNT10A, FXYD2, FZD9, IL6ST, BDKRB2, FZD1, AGTR1, IRAK4, BRAF, PLCG2, VEGFB, RAF1, ABL1, GSTT2, PLCB1, GSTA1, CCL5, GNA12, MAP2K2, TAB3, TBX3, FZD8, SMPD2, IL3RA, NOS2, DAPK2, ATP6V1E2, ARPC5, HGF, AGT, SMPD3, EGLN3, FLT4, KIT, CXCL1, STAT4, RUNX1, ITGAV, ATP6V0A1, PTK2, RALA, LAMA1, VHL, TCF7L2, CREBBP, ACTR2, TUBA1C, IL18, KAT2A, JAK2, CDKN1B, SMAD2, LIFR, CASP1, DDB2, F2, AR, PLPP3, INHBE, CASP3, TRAF2, ATP6V1C1, RALGDS, TFG, GLB1, MYC, ACVR2B, NEU1, PLPP1, RCAN1, WNT11, WNT4, ITGA6, GLA, BBC3, BMP4, FOS, PLPP2, MYO1B, NRAS, CSF1R

Column: 12859_2024_5632_MOESM18_ESM.xlsx-e-DRW-Unnamed_2
Genes (392): SYNPO, ITGA3, MYH14, FGF9, PTK2, ESR1, ATP6V1E1, NOS2, ATP6V1H, GSTT2, ATP6V1F, TYK2, RDX, RHOA, RBL1, CD1A, ATP6V0E1, FZD9, ATP6V1B2, BCL2L11, AXIN1, AXIN2, CCND1, POLK, CLDN11, GNAS, CTNNB1, LFNG, ATP1B2, HSPA4, SMAD3, ITGA1, CDC42, PALS1, DAPK2, TJP1, ELOC, CREB1, HEYL, ITGA11, JAK3, STAT1, YBX3, GLI3, TNXB, SMPD4, PFKP, CLDN7, SKP1, MIOS, HGF, BAX, GRB2, RPS6KB1, WNT10A, ARAF, ACER3, ARPC5L, NRAS, PTCH1, ATP6V1E2, CXCL12, PARD6G, COL6A1, TXNRD1, HDAC3, FZD4, CREB3L3, PPP2R2A, DLG1, FNIP2, PLCB1, RHEB, MED17, CASP9, NOTCH3, ITGA2, CREB3L1, VASP, WNT6, STAT4, TUBA8, PRKAG1, GADD45G, PPP2CB, IL3RA, MYH6, VEGFA, PRKCZ, CCNA2, GSTM1, PFKL, ATP6V1C1, TFG, CD1E, PMAIP1, PRKACB, MPDZ, LAMC2, CLDN15, IL7R, COL4A2, CXCR4, MAPK9, SPP1, COL6A2, VEGFB, CDK4, CERK, HES7, MAML1, GAL3ST1, ULK2, IFNAR1, IGF1R, WNT11, GLI2, NPRL2, FXYD2, JUN, PPP2R5A, FOXO1, RPS6KA1, FGFR2, PPP2R3C, KIT, VHL, TSC2, TGFB1, ACTR2, WDR24, JAG2, PPP2R5E, APAF1, SP1, PARD3, PTGER2, NF2, CDKN1A, IL6, RAF1, TUBA1C, EGLN2, FZD3, TNC, LAMA4, RAC1, MX2, ATP6V0A2, CRB3, RPS6KA3, PIK3CB, MAP3K5, RASSF1, EIF2AK2, IGF1, E2F3, ATP6V0E2, ROCK1, PPARG, WNT4, EPB41L4B, PIM1, ITGB4, NCOA2, TUBA1B, PSEN1, DLG2, CCNE1, ERBB2, PIM2, IL15RA, DEGS1, VTN, TJAP1, GSTA2, RICTOR, RALB, PRKAB2, PRR5, LAMB2, TNFRSF1A, MED30, AFDN, NFKB1, AMOTL2, PLCG2, PRKAB1, ITGB1, DVL3, PRKCI, LAMA3, ITGA9, FADD, TICAM1, F2, HEY1, SGK1, MX1, IRF1, CSF1R, TNR, ATP1B1, EP300, PIK3CA, SEH1L, ACTG1, HSP90AB1, ZBTB17, RAC2, SMPD3, ITGA7, ARNT2, FGFR4, NCOA3, SMAD2, LAMC3, PPP2R5B, OASL, GSTA4, WHAMM, ACTR3C, HES1, MAX, SEC13, RXRA, ATP6AP1, RUNX1, CREB3L4, CERS2, CALM1, CREBBP, POPDC1, ARHGEF18, COL4A1, DLL3, FGFR1, STAT5A, EGFR, CTBP2, NEDD4L, NEDD4, PDGFRA, PLCE1, ROCK2, GSK3B, WNT10B, MAPKAP1, MYL9, NEU1, PPP2CA, CD1C, GLB1, PDGFB, CCNE2, WAS, CAB39, LAMA1, IL7, LAMC1, KITLG, MMP2, COL9A3, MTOR, RELA, TIAM1, FLCN, SPHK2, MAP2K1, BIRC5, ATP6V1D, PPP2R3A, PFKFB2, COL6A3, CLDN4, TPM3, PLPP1, SMO, RXRB, SCRIB, TTI1, MAPK1, EIF4B, TSC1, BMP4, BCL2, MLST8, AMOTL1, MYH10, CXCL8, HCLS1, THBS1, DVL2, HES4, PRKCB, PCNA, RASGRP4, PRKCA, ARPC5, FZD8, PRKAG2, CLDN5, CD1D, THBS4, AKT1S1, MAP2K2, JAK2, CLDN1, EZR, CASP3, MFNG, F2R, TRADD, SUFU, CHUK, PIK3CD, CFTR, GADD45B, LPAR2, BBC3, DLG3, HDAC2, BDKRB2, ETS1, BRAF, ARPC1A, CLDN10, TCF7L2, PPP2R5D, IL6ST, EDN1, RAB13, ACTR3, GBA2, ITGA6, SLC38A9, FNIP1, COL9A2, TLR3, CERS5, LAMTOR5, PTGS2, SGMS2, ATP6V0A1, CDKN1B, FZD2, ATP6V1A, IL15, COMP, FZD7, IL2RB, GATA4, IL23A, FZD1, ISG15, CTTN, CREB3L2, TJP3, RPS6KB2, ITGB7, ARPC4, JAG1, ATP1A3, TRAF2, CHD4, LLGL2, PPP2R1A, GSTO2, PTGER1, KNG1, COL2A1, SMPD2, AR, MYC, PDPK1, IRF9, CERS6, MICALL2, SMPD1, MED14, RCAN1, ITGAV, TGFBR1, TJP2, HRAS, EPO, PPP2R3B, TRAF3, RUNX1T1, F11R, PLCB2, CLDN3

Column: 12859_2024_5632_MOESM19_ESM.xlsx-COMBINER-Unnamed_2
Caption: thyroid cancer dataset as shown in the bar chart. Additional files 16, 17, 18, **19**  Additional file 19. Literature validation of top-6 frequently selected pathway markers predicted by seven pathway activity inference methods for kidney cancer dataset
Genes (129): C3AR1, FLT3LG, HGF, SELE, KLKB1, COMT, LAMB1, CSNK1A1, ACADM, GNA15, HFE, LAMC1, NR1H3, SELL, FGF1, ILK, CFP, UGT1A6, FGA, MMP1, C7, FABP1, ACAA1, ARHGDIB, STX4, ADM, LRP2, F11, CYP2A6, ITGB2, ACSL6, WNT5A, PNPLA2, CYP1B1, DBI, C1QBP, GPX4, CFI, CREB3, ALB, AQP2, SULT1A1, UGT1A1, ICAM2, GPX3, EPHX2, HNMT, ARHGDIA, C3, ALK, RPS19, GAL3ST4, CYP2C19, C1S, AQP7, ITGA2, PCK2, CYP2E1, FPR1, FMO5, FABP5, CSF1, PLAUR, SLC25A20, TLR2, CYP27B1, PRKACA, AKR1C2, VTN, FST, TNFSF11, AVPR2, CYP1A2, ARHGDIG, CFB, CSF1R, EGF, AKR1C1, FADS2, GNAI3, EHHADH, DECR1, CR1, FGB, GPD2, CHST11, FABP6, GNAI2, C2, HADH, CYP24A1, DYNLL1, CHKB, CYP2D6, GK, FABP7, PDGFB, CD46, TPMT, ACADS, NSF, PPARG, C5AR2, PPARD, VSIG4, ITGB3, DCN, CYP2B6, GNAS, CYP3A4, TPI1, PRKCA, AKR1C4, CD40, LAMA5, ARRB2, PCK1, CFD, ACSBG1, CYP17A1, AKR1B1, ADIPOQ, CYP26A1, PDGFA, CYP11B1, APOA1, HMGCS2, ICAM1, CYP1A1

Column: 12859_2024_5632_MOESM19_ESM.xlsx-PAC-Unnamed_2
Genes (132): KRAS, MAPK3, RPL10, RALBP1, TUBB1, PRKDC, RPS21, PIWIL2, YWHAH, RPL27A, RPL37, RPS9, RPLP0, RPL17, CTTN, RPL31, RPL24, ARPC2, RPL22, CDKN1A, RPL7, BAD, ARPC1A, UBA52, RPL26L1, RPS27A, FOXO3, SFN, YWHAZ, RPL27, PDPK1, YWHAE, MAP3K5, RPS12, RPL19, RPL3, CD14, AKT2, SRC, RPS23, RPS7, STX4, RPL37A, YWHAB, RPL11, RPL15, TUBB4B, RAC1, GYS1, GSK3B, AKT1, LY96, RPS16, WAS, RPS5, RPL29, RPS26, RPL3L, KPNA1, CDKN1B, RPL10L, RPL4, RPS6, RPS15, RPS3A, HSP90AA1, RHOQ, PRKCI, RPSA, PIWIL1, RSL24D1, ARPC4, RPS27, RPS28, GSK3A, TUBA1A, RPL13, RPL23A, NRAS, GRB2, RPS3, MLST8, ACTB, RPS24, TRIP10, RHOA, RPL39, RPS2, RPL21, RPS17, RPL7A, RPL36AL, ABL1, RPS29, RPS15A, RPLP1, RPL6, RPS25, BCL2L1, TUBA4A, RAC3, EZR, YBX3, RPS8, CDC42, RPL28, RPS4X, RPL32, ITGB1, VAMP2, RPS19, MRPL13, RPS20, TUBB6, MAPK1, RPL18A, RPL36, RPL13A, PPP1CC, RPL12, RPL38, RPS11, TUBB, RPS10, RPL36A, RPL35A, RPL8, HCLS1, RPL5, YWHAQ, CPEB1, MAP2K1

Column: 12859_2024_5632_MOESM19_ESM.xlsx-PLAGE-Unnamed_2
Genes (259): SOD2, COX6A1, RPS18, GCNT3, CLTA, RPS7, NDUFS2, DIAPH2, RPS4X, MRAS, TH, IQGAP2, RPL7, GPX1, RPS20, DCTN4, RPS5, VDAC3, RPS10, PAK2, RPL13A, CASP3, RPS25, ATP5PB, ITGAE, PPARGC1A, VAV3, CYCS, AP2S1, CASP8, HDAC1, RPS19, GRM5, RPS26, ARHGEF7, POLR2E, RHOA, HEMK1, CLTB, INSRR, NDUFS8, SDHB, AP2M1, DNAH3, MSN, UQCRC1, F2, GOT2, RPS11, ATP5MC3, RPL39, UQCRC2, RPS24, RPS27, RPL29, PIP4K2A, ACTB, MAPK1, NDUFB5, RPL36A, ITGA8, PTK2, RPL30, RPL13, MRPL13, PLCB2, GSN, ATP5PO, RPS21, AOX1, PPID, RPL10L, NDUFS4, BDKRB2, RPL36, TP53, SCIN, MYL11, PPP1R12A, PPP1CA, RPL35, CREB1, TFAM, RPL37A, SLC25A6, TGM2, NDUFA1, RPS16, MYH10, ALDH1A3, ACTN4, MAP2K1, RCOR1, SOS2, RPLP0, COX5A, RPS28, RPSA, ADH6, IQGAP1, NDUFS5, POLR2B, PXN, NDUFS7, COX4I1, PIKFYVE, RPL3, UQCR11, RPS17, COX6B1, LIMK1, COMT, HRAS, RPL10A, REST, POLR2J3, RPS3A, FGF2, TAT, NDUFB7, ITGA2B, ATP5F1E, RPLP1, COX7C, RPS2, TRMT11, NDUFB4, ADH1B, RPS9, CREB5, C1GALT1, LCMT1, CHRM4, UQCRQ, POLR2J, NDUFA3, POLR2H, APC, ARPC3, ACTN1, RPL27A, ENAH, PLCB4, PLCB3, RPL23A, NDUFV2, POLR2I, ATP5F1D, RSL24D1, NDUFA6, RPL4, NDUFAB1, HDAC2, COX7A2, RPS6, ARPC2, PDGFA, POLR2C, EZR, HPD, TIAM1, NDUFB1, DDC, NDUFC1, RPL18A, BDNF, RPS3, RPL21, EGFR, RPL7A, NRAS, RPL10, NDUFA8, KRAS, UBA52, ATP5PD, RPL19, TBPL1, CLTC, CYFIP1, MIF, TYRP1, RPLP2, NDUFB3, RPS23, FGFR1, WASF1, COXFA4L2, GNAQ, ACTG1, VDAC2, POLR2L, ITGB1, COX7A2L, RPL26L1, NDUFA2, RPS15A, EGF, RPL27, ST3GAL1, NDUFA7, DNAL4, ALDH3B1, CREB3, HEXB, RPL8, MYL12A, FGF23, RPL17, RPL31, RPS15, MYL5, A4GALT, PIK3R3, ARPC4, HEXA, ITGB7, RPL35A, DCTN1, RPL32, RPL38, RPS8, RPS27A, CRK, NDUFS3, ST3GAL2, RPL28, ARHGEF6, RPL14, MYH9, DCTN2, FUT1, PDGFD, PAK1, RPL24, RPS29, RPL23, CRKL, NDUFA9, EP300, CYFIP2, ATP5F1B, RPL5, ARPC1A, RPL15, CREBBP, MAP2K2, WAS, COX7B, POLR2D, ATP5MC1, CSK, GALNT7, ITGB4, SDHA, RPL11, FAU, LCMT2, GCNT1

Column: 12859_2024_5632_MOESM19_ESM.xlsx-GSVA-Unnamed_2
Genes (414): FAU, MAPK9, RTN3, WIPI1, TLK1, CACNA1D, TNFRSF1A, RNF7, SIAH1, CCNG1, SAE1, AIF1, USE1, RPS7, PMS1, EEF2, ADAM17, DAXX, PSMA3, RPL21, RBBP6, TUBB, CUL5, CSNK2A1, PLCB2, PPIL2, RPL4, RPL23, PSMB6, UBE2S, CDC20, UBE2B, UBA1, VDAC3, ANAPC13, KLC1, MCM5, NRAS, PSMD14, ABL1, GSK3B, STUB1, CUL4A, XBP1, NEDD4, RACK1, FADD, PTPA, RPL29, BTRC, EP300, PIK3CA, CS, UBE2K, RPLP1, S100A11, ANAPC1, PSENEN, FBXW7, TRAF6, NOAZFP, TUBB2B, CXCL8, KRAS, PIK3C3, RTN4, EMP3, AGER, RPL7A, SIPA1, ULK1, PA2G4, PSMD4, PIK3CD, PRKCD, CETN3, NRBF2, RPL36A, MAPK3, BID, ELOB, RPS4X, HRAS, RPL14, CSNK1G3, MCM3, PSMB2, RPL18A, CACNA1S, PSMC1, CALM2, TRIM37, IFI16, NOP53, RPL8, MAP2K7, VMP1, PSMB7, RPS14, CUL4B, CDC34, WNT16, ATF4, RPS9, TNF, KAT5, PIK3R3, UBA2, TRAF2, CSNK1D, PML, FZD10, EEF1A1, PSMB5, ATP2A2, TUBA1A, ATR, PSMD3, UBE2Z, TPT1, EEF1G, DVL1, CHPF2, ATP2A3, RPL10, PPP2R1A, UBE2E1, UBA3, PPIF, ATG101, NF1, RPS8, EIF4B, KLHL9, MCM7, UBE2I, SNRNP70, CALM3, UBE3A, MAP2K1, SKP2, IL2RG, SNCA, RPL28, KIF5C, CSNK2A2, UBE2D4, CDC16, PPM1D, AIRE, ADRM1, BECN1, IL1B, IMP3, CBLB, CALML5, DHPS, PSEN1, CDC7, CSNK1E, CSNK1G2, EIF3M, DKK4, PPP3CB, RPS17, RPS3, RAD21, PSMA2, MAPK1, USP7, ARAF, HNRNPA1, NEDD8, EIF4A2, PSMC4, AMBRA1, IGHMBP2, MAP2K2, RPL37, ERN1, EEF1B2, RPS23, PLCB3, PSMA4, TNFRSF8, TUBA3C, RPL27A, RPL36, RPL13A, RPL13, GAPDH, UBE2M, CSE1L, UBE2L6, PIAS1, RPS3A, RPS6, WNT5B, MGRN1, RIOK3, GNAQ, UBE2D1, HUWE1, UBE2D3, SCAMP5, BCAT1, CASP7, TUBA1B, RPS19, CSNK2B, EIF2AK3, WWP1, CAPN1, KAT8, NBN, POLE2, SIN3B, PSMD12, VDAC2, IDE, PSMC2, PSMB4, ILF3, CDK2, UBE2A, XIAP, APP, CHEK2, SMYD2, RPL7, TRIP12, CDC23, CYBB, DTYMK, EIF3H, RB1CC1, CCNB2, LPL, EIF3G, PIAS2, NME2, CDK2AP1, ZMYND11, UBE4A, COX7A2L, RPL11, NPM1, RPS24, UBE2C, TP53, CUL1, PSMD13, BST2, RPS15, LRP5, FBL, EIF2AK2, PSMA5, CASP3, TUBA4A, NCSTN, LRP1, TUBAL3, VDAC1, PFDN1, ITPR3, PSMD8, UBE2E3, PSEN2, CSNK1A1, PSMA1, MID1, CLTA, PSMC3, WT1, WNT10B, PSMC6, PLK4, DVL2, PLCB4, CREBBP, PRPF19, ATF5, FBXW11, ANAPC5, UBE3C, WNT6, RPS10, ATF6, APC, CBLC, APH1A, RSL24D1, PPID, AKT1, PSMA6, SKP1, RPL32, YY1, CDK5, RPL6, RPSA, CHEK1, ADAM10, PRMT5, DET1, NOX1, BAD, KIF5B, PSMC5, RPL35A, EIF3F, GRN, HIPK2, RPS5, TUBB1, UBE2J1, FBXO11, AKT2, RPS16, EIF3L, WNT5A, SOCS1, EIF2S1, MAPK14, PSMB3, CASP8, UBE2L3, ATP2A1, SEM1, LCK, TRIM28, KLK3, PIK3R4, FZD2, CYCS, GRIN2C, DVL3, WIPI2, SMURF2, FRAT2, PPP3CA, RPS27A, CTNNB1, PSMD1, RPL35, NFKB1, RPL30, CDC27, UBA52, UBE2D2, TUBB6, NAE1, TUBA1C, HMGA1, UBR5, EIF3K, RCHY1, PPP3R1, PSMD7, USP3, SLC25A6, LTA4H, FANCL, BIRC2, REPIN1, TUBB4B, RPL24, MDM2, DDB1, LST1, RPS25, MAPT, RPL5, DDB2, PPP3CC, UBE2N, PPP1R13L, FZR1, RPL15, BIRC3, QARS1, KNTC1, NCBP2, ULK2, UBE2Q1, ZWINT, IRS2, SMURF1, PSMA7, CTBP1, RPLP2, ELOC, UBE3B, PPP2CA, UBE2G2, CALML4, TUBB3, CCNA2, UBA7, KLC2, RELA, MAP3K5, PSMB1, NOX4, NFIC, SPRY2, UBE2W, ANAPC10, MRPL34, MYC, RBX1, PSMD2, MME

Column: 12859_2024_5632_MOESM19_ESM.xlsx-DRW-Unnamed_2
Genes (209): APOA2, FPR1, ILK, CPT1B, PDPK1, P2RY13, MLN, PPARD, LPAR2, PLIN2, ADRB2, ADM, EDNRA, MNX1, GABRG3, UGT1A8, AKR1C2, FABP1, KNG1, ANPEP, MDH2, THRB, STS, BCAT1, BHMT2, CALCRL, HSD11B2, PTGER4, GRIA4, CSH1, SRM, MTR, BCAT2, DRD3, LEP, ACSL3, LDHA, ADRA1A, HTR1E, HRH3, THRA, CHRNA3, LPAR6, NR3C1, HRH1, AQP7, GRM4, BHMT, EDNRB, TACR2, GSTA3, NPY1R, CTH, ACAA1, TAC1, PLTP, TACR3, TAT, GSTA2, ACADM, P2RX4, ADORA3, ADCYAP1, GLRA2, VIP, HMGCS1, GRIK1, P2RY11, GSS, ADCYAP1R1, MAT1A, MTNR1A, IAPP, GABRA2, HTR7, UGT1A6, CRHR1, UGT1A1, APOC3, CHRM3, PPARG, NMB, GABRA6, GRPR, LHB, TSPO, GGCT, VIPR1, SCD, GABBR2, TST, PTH1R, GRM6, P2RX7, AKR1C1, MC2R, P2RY6, ACOX2, CHRM4, LPL, AVPR2, DRD2, TRHR, OPRM1, CYSLTR2, GCLC, BRS3, MMP1, PHGDH, GSTM3, GPX3, PDX1, NTSR2, GSTK1, CYP1A1, GABRA5, MC3R, LHCGR, ACSBG1, C3AR1, OPRL1, S1PR5, CSH2, HSD3B1, GAL, GABRQ, GRIN2C, F2RL2, PCK1, INSL5, GK, CALCA, PRLR, GPX1, FADS2, EDN1, ADORA1, GHRHR, SRD5A1, EHHADH, HSD17B1, UGT2B28, HRH4, TAC3, ANGPTL4, F2, ADIPOQ, CD36, HSD17B8, CALCB, PLG, UBC, MGST3, GHR, PTGER3, NMU, MAT2A, MGST2, RXFP3, LDHAL6B, HCRT, TBXA2R, TRH, ADORA2B, GNRH2, FPR3, GH1, GLP1R, GABRR2, GPX4, PTGDR, GSTP1, GPX7, NR1H3, PAX4, CDO1, CHRNA9, GCLM, DBI, PCK2, AGTR1, TAAR5, AVPR1A, HTR2A, NAT8, HMGCS2, HTR6, BDKRB2, ACSL6, CHRNA6, AVPR1B, CYP11B1, ADRA1D, GRM7, C3, CCK, P2RX5, PTAFR, UCN, ACOX3, GZMA, PMCH, GGT1, TRPV1, GRM5, GOT2, ENOPH1, APOA1, EDN2

Column: 12859_2024_5632_MOESM19_ESM.xlsx-sDRW-Unnamed_2
Genes (138): AKR1C1, ALOX5, GPI, GPX1, MTHFD1, EHHADH, GSTA3, PPARD, G6PC3, CYP2C19, UGT1A9, LDHA, PLIN2, CYP17A1, GSTM3, LPL, SCD, CYP4F2, SRD5A1, PGAM1, UBC, GSS, GK, ALDOB, NR1H3, MMP1, MGST3, GAPDH, HSD3B1, PLTP, G6PC1, ADIPOQ, ALDH7A1, PLA2G4C, HMGCS2, PGK2, ILK, ACSL6, HK2, FABP1, FBP1, ACSBG1, LDHAL6B, CYP2B6, UGT2B28, ACADM, CYP1A2, GPX4, PKM, GSTP1, CYP2E1, ADH1B, PLA2G2F, HSD17B1, SRM, CD36, PDPK1, GART, CYP4F3, TBXAS1, ACAA1, GPX7, PTGES3, UGT1A1, MGST2, PGK1, ENO1, PCK1, ADH6, LTA4H, ALDH3A2, GSTO1, HSD11B2, GSTK1, NAT8, AKR1C4, ACOX2, AQP7, PTGES, EPHX2, FTCD, DBI, CYP11B1, PLA2G12A, MTR, LDHC, GGT1, ALDH1B1, PFKP, HK1, PLA2G10, PTGIS, STS, ALDOC, ADPGK, PFKL, PPARG, PGM1, ALOX12B, GSTA2, BPGM, GPX3, COMT, ACSL3, PCK2, ANPEP, APOC3, DHFR, PLA2G2A, GCLC, UGT1A8, CYP2C9, CYP4F8, GCLM, ANGPTL4, MTHFR, ALDH3B1, PTGDS, TYMS, ENO2, HMGCS1, PTGES2, ACOX3, TPI1, PKLR, GAPDHS, ALDOA, APOA1, JMJD7-PLA2G4B, APOA2, AKR1C2, HSD17B8, GGCT, ALDH9A1, FADS2, PTGS1, PRDX6, CPT1B
